Paper: PMC13396798 (part 1 of 2)
Gene lists read by software from the paper's tables and supplementary files (Rummagene). Names were converted to human gene symbols, whatever the organism studied; row order is not kept.

Column: 41467_2026_73996_MOESM3_ESM.xlsx-Supplementary_Data_8-Unnamed_9
Genes (2042): RBM39, WNT7B, AGER, TSPAN18, OCIAD2, YLPM1, ABHD6, SNED1, COCH, BTBD18, H2AC17, SLC27A5, PCBP2, ARHGEF39, KHDC4, FNIP2, SKIDA1, BRAP, ABLIM3, SIPA1, PAXBP1, C20orf173, WDR3, INS, OR14J1, HECTD4, TSR1, C6orf136, MAPK10, EFEMP1, VPS4A, POU2AF2, SYT1, PASK, GOLPH3L, PROX2, HIF1AN, MDC1, DPM3, NAA38, CDKAL1, IFI35, FOXL2, TPM1, BAG5, GTF2A1L, GALR3, JAZF1, PPT2, TNIK, KLHL27, DCST2, FANCL, HSPE1, XRCC3, ADM, BLTP3A, TBX1, EYA2, ARHGEF2, RPP21, RNF5, SOCS2, PLA2G6, CDC42EP3, TLN1, PTHLH, FGD6, PANX2, AREL1, PDGFC, LLGL1, POP7, ZNF574, NR2F1, HDAC9, EPB41L1, H2BC3, KMT2D, PSMA3, FEN1, PLEKHH3, MRC2, SIDT1, ABCG2, PPP1R21, MCL1, SLF1, MINAR2, ERP29, HPGDS, EXOC6, ALX4, BOLL, EYA4, MICOS10, LRRC25, TMEM108, MYO15A, PFDN1, RHEBL1, SSBP4, SLC22A5, TCF25, DDR1, CHD7, ATF7, PTPN13, RNF40, LRP4, TWF2, IFT22, PIK3R1, MIB1, SRL, PLCH1, SFRP2, MAP3K1, NEO1, KLF3, MAPT, ATXN7L3, UQCR10, ASB16, H2BC5, HFE, PDE7B, GPR25, RNF130, PRUNE1, AHCYL1, BMPR2, RIT1, RIN3, CCDC34, P2RX3, FAM131A, ZAR1, PLEKHM1, PDSS2, DRC4, NXN, EPHB1, SLC45A4, AZGP1, MACF1, CROCC, H2AC6, ZSCAN9, SPACDR, PPIL4, CAMKV, HORMAD2, VPS9D1, C14orf39, CELSR1, SLC30A10, PPP1R18, MYL11, LEMD3, H2AC20, TLR9, ALDH2, GPR135, HDAC5, FAM171A2, VWA5B2, RPL6, ARHGEF26, HARBI1, UBAP2L, AGPAT1, KANSL1, AUTS2, DXO, SSH2, KIF5B, SEC31B, SMG7, ACTR1A, PMCH, SH3GL3, CPSF4, SDHB, KLHL20, RSPO3, JCAD, NT5C1B, RFTN2, QRICH1, TMPRSS12, H4C13, PARP10, IHH, CCNC, XKR6, DUSP8, HIC1, MAGOH, PPP1R11, ERI1, ZGRF1, LMAN1L, HOXD4, ACYP1, HSPA1A, H2AC18, RP1L1, MRPL32, TBR1, TFPI, SCAF11, ACTL6B, STAC2, TMEM219, KLC1, ROR1, WWP2, EXT2, MICA, PILRB, THSD4, MTMR2, CCDC88A, USP19, TRIM31, TRAF7, DAAM1, ERAL1, ABHD16A, SETD1A, POU3F3, RIC8B, PKP4, RNASEH2C, DENND5B, ZBTB12, SH2B1, COPZ1, DNAJA3, STX19, CRKL, CENPP, SOX15, C6orf15, CAPZB, KDM6B, IL3, NRP2, KIAA1755, RNFT1, SPCS1, POLR1H, RNF213, TSPAN19, ARID4A, TTBK1, RBP3, DAG1, MFAP2, ARF4, FNBP4, MAPRE3, CCDC18, NUAK1, TIGD2, NEUROG2, PICK1, SRA1, RABAC1, SOX10, CRPPA, LY6G5C, GIT1, PSD, FAM167A, IARS1, CORO6, EIF5A, SENP3, LUZP1, C1orf54, RDH14, RAET1E, EMILIN3, ADAMTS18, SATB2, HLA-DQB1, SCUBE1, KCTD6, CARD11, UMAD1, MUSK, FOXN2, SCAND3, ZIC1, DENND2B, WIF1, PDHB, KIAA0825, EFNA4, TNFSF13, ATP13A2, ANKHD1, WASHC3, CYP20A1, PRDM16, CAPN12, HOXD9, NPIPB9, CNTLN, CYSTM1, F2, DYSF, GPX6, BRD1, PLPP3, AFAP1, C1orf35, PLCE1, INKA1, VASN, H2AC19, CHSY3, CYB5D1, TSBP1, FBN1, FBXO31, CCDC12, MAP4, STON1-GTF2A1L, NCKIPSD, ARID2, BAG6, SIX1, USP46, ZBED4, TMEM52, OR5V1, SCYL1, CEP152, EEFSEC, ADAMTSL3, SELPLG, YPEL3, ABLIM2, IDUA, VAC14, FLRT2, CLEC18C, ILRUN, DEFB134, H4C12, SPMIP2, BCL11B, NTHL1, SELENOO, UBE2D2, EIF6, TRIM38, SLC17A4, XPR1, NUCKS1, FAM180B, XPNPEP1, HEXIM1, MOB4, C4B, MPDU1, LMBR1L, RNF114, DLG4, FSIP1, TNFRSF11B, CLN6, OPRL1, TCTA, MON1A, HDAC10, CDHR4, POU5F2, DRAM1, NAGS, USP45, KIFC1, PDF, NPRL2, STIL, NMRAL1, DYNC1I1, MLLT10, NT5DC2, ZNRD2, PRR3, POU2F2, RAPH1, DDB2, EPPK1, DAND5, GBX1, ARHGAP42, HLA-G, BLMH, ACCS, HIVEP3, DEF8, PCSK6, RAET1G, SUMO1, CPLX3, ALKBH5, ATXN2L, PLEC, HOXB6, ANP32E, RALGPS1, ZNF184, EPDR1, ANXA9, PLEKHM3, TUBG2, FADS1, H2BC9, YDJC, DST, CELA3A, PSORS1C1, CRHR1, MUCL3, RHOA, LGR4, PXK, PTCH1, EIF4G1, LY6G5B, MAST2, MUC13, TBX18, WNT4, ZBTB7B, UNC45A, PRRT1, SLC25A26, MUC22, OSR1, C16orf95, BNC2, SLC50A1, ZFP57, POLR2F, LRP11, MEIS2, AGBL2, BRCA1, CHRDL2, TSC22D4, HIRIP3, PADI2, LYL1, HGF, SNX24, C17orf58, RP9, PRR23B, SOX9, CEP250, TMIGD1, SELENOH, PNPO, SNX32, GOLGA6L4, SETD9, LOXL4, FAM13A, AIF1, ADAMTS19, DEDD2, CLYBL, SGCA, BAIAP2L2, DR1, SYMPK, ARHGEF19, NFE2, FDPS, MAN2A2, ARHGEF11, ARL13B, ARHGEF12, CWC27, TSPAN12, HOXD3, ANKS1A, IBSP, TRPS1, TMED5, MSRA, DARS2, ZNF629, PDE3A, C10orf95, PROS1, FBLN5, MLH1, WDR27, HDGFL1, ZMYND10, GLI3, LSMEM2, ESCO1, IGF2BP1, SERPING1, QPCTL, GABBR1, STON1, CDK10, CNTN2, TIMM22, HOXD1, EZH1, HOXB1, GPX1, SPTBN1, NHSL1, COQ10B, SLC61A1, MTSS2, ANKHD1-EIF4EBP3, MSH5, NADK, NCF2, TMUB1, FLOT2, SLC35G5, EPHA3, COG8, FDFT1, ADAM12, EIF3L, GATAD2B, CYP26C1, PBRM1, CRB1, NPHP3, DHFR2, OR2W1, AP5B1, SREBF1, SOX6, NICN1, PRTG, NASP, ZNF3, FIP1L1, CDH11, GMPPB, SLC38A6, ELP5, MLH3, AKTIP, CALD1, RAMP2, HOXD11, MNT, STIMATE, ACBD4, DENND3, OR2H1, EVPLL, FANCA, H3C13, ABHD3, SPATA33, INO80E, PSMC3, RPP25, RNF175, TMEM81, TRIM46, ERGIC3, ELOVL7, HOXD10, CXXC5, ASCC2, H2BC13, TMEM88, UQCC1, PPP1R3B, HLA-A, ADAMTS6, SIRT4, NUP37, CSRNP2, VARS2, NFAT5, SLC5A11, SLC39A1, SMARCD1, SLC27A6, MTMR11, DMPK, HLA-DQA2, TSC2, GINM1, CENPL, CGREF1, ARHGAP20, LETM2, STH, STRIP1, DCAKD, SLC26A1, GPBP1L1, ZFP36L2, GATA4, GCAT, TNS1, TRIM26, AMIGO3, PHF23, RFX4, PACSIN3, C1QTNF4, CAMSAP2, C4orf36, TRIM39, SF3B3, CTSK, ATF6B, STX8, CBX5, CYB561D2, EMX2, COX14, MEF2C, ZCWPW1, DHX30, HOXB9, AFDN, H4C6, TRMT61A, ZSCAN12, HYAL3, VRK2, ERVMER34-1, ZNF48, CCR10, LSM4, MAP3K12, TOP1, SLC35G6, MYLK2, BICD1, TUBB3, HLA-F, TGM2, SOX7, MICAL3, IL34, NEK9, H2BC14, DNAJC24, EIF2B5, EPRS1, FNBP1L, NAV3, OMG, TNXB, H2BC21, ZNF438, TBX6, SYT11, AGAP1, BMP8A, PRDX1, CKAP5, RPS27, CRTC2, MUS81, MUC1, H2AC8, ALX1, FADS2, HROB, UBQLN4, FBXL17, MOV10, EFNA5, VIT, PTX4, CNTN1, H3C7, PRDM13, CPNE7, TAL1, GNL1, PLCD3, DYNLT2, FLII, SCAND1, MUSTN1, ANKRD44, ZBTB37, AP4S1, PCSK7, UBE2U, TRAFD1, PPP1R35, RARG, EBF2, NSUN3, TRIM71, DNAH12, CLCN2, USP1, TCF4, HOXB5, TFR2, ING3, PLCG1, H2AC13, TCEA2, MTMR9, SMCR8, USP4, HIGD1C, LRIG1, TNRC6A, SLC22A4, PIK3R3, TRIM32, PKD1, MAP2, POU5F1, SMIM23, CFAP74, CALML6, EXOSC6, FIMP1, ZBTB16, CLEC18A, CIMIP6, ROCK2, EML1, CDKN3, ADAMTS9, PYY, DDAH2, ERCC6L2, BTN3A3, ZNRF3, SKAP1, THADA, BABAM2, ADGRA2, DDHD2, PRDM6, FBXO46, UTP4, KDM1A, DEFB135, PURA, PPP1R9B, EPB41L2, MDK, ZKSCAN5, VEZT, H2AC21, RND2, CLIC5, CTDNEP1, CPED1, HINT3, NDUFAF3, HSD3B7, RIBC2, CERS2, TAF11, HTR1D, SLMAP, PPP4C, GPC2, HEYL, HOXB8, NSD3, PKDCC, KPNA2, MYPOP, PPM1J, WNK2, TBKBP1, FARP2, P4HTM, LRRIQ1, DGKZ, TRIM39-RPP21, NAGLU, ZKSCAN8, MMP24, TACC3, NAB2, ABHD1, DALRD3, TELO2, CORO7-PAM16, PAM, SPR, ZBTB4, GDF15, CEP57, PTCD1, SLC16A8, ALX3, ARIH2, RELA, STRN, BMP6, H3C8, ITGA11, OR12D2, SEMA6A, ENTREP3, DEPDC1B, H3C2, NF1, AGAP3, ARNT, CCHCR1, FBXL13, ANGPTL2, CRIM1, H2AC7, TMT1A, TP53I13, SNRPA1, CSK, SLC4A2, SPATA2L, PDZRN4, CELF1, YY1AP1, KIF6, SH3PXD2A, TRIM27, H2BC18, PSORS1C2, LIMA1, CHFR, GMNC, RHOC, ZFYVE21, DCBLD2, RASSF1, SSRP1, ISYNA1, RPRD2, ANGPT1, EFEMP2, LACTBL1, CHMP7, MINDY1, MAL2, P4HA2, NMT1, ATP5MF-PTCD1, TAFA3, SF3B1, CREB3L1, PKLR, RNLS, GADD45GIP1, H4C4, FCHO2, IRF2BP2, LY6G6C, CDC42SE2, PYGO1, ABHD15, CALCOCO1, NPFF, SPAG4, LRRC4, GNA13, ENO4, MIER3, BID, STIMATE-MUSTN1, AP2M1, FOXL1, DPH1, FOXC2, UBD, DOCK7, ZNF408, RNF214, ZNF789, PEX16, PRKAR2A, HSPA1L, TAF5, MLX, LTB, SLBP, PLPBP, KRTAP5-2, PIM3, PDLIM4, BSN, FRYL, PLPP5, NEURL1, INAVA, RUNX2, SH2B3, SCAMP3, ABI2, RASGEF1C, ERF, TNFSF11, PRR15L, EHBP1L1, NUP160, MST1, BBC3, OR12D3, EFCAB5, IRF2BP1, EMILIN1, PAM16, TMCC2, BAG4, SLC17A2, RAD51B, ERCC8, SP7, OR2J3, CDSN, H2AC11, NEK4, GNAT1, RPL37A, NFIB, LRP1, MTF2, MPIG6B, TNFSF12-TNFSF13, KIAA0586, TRIM15, LPAR1, LETM1, CYP17A1, SLC35E2B, NBEAL2, PPID, H1-5, DCDC1, PRSS16, HORMAD1, AQP9, BCL7C, TMEM116, CDC42, CKB, FAM222B, NT5C1A, CHMP1A, ACSL6, INAFM1, HLA-DRA, UBA7, NSRP1, PLCL1, MCPH1, MST1R, C6orf47, DIP2B, IGIP, RNF123, TUBA1C, STAG3, ABCE1, DAP3, HMOX2, RASL12, SP1, CNOT12, C4A, NCKAP5, SETD2, RBM12, PIPOX, THBS3, PILRA, SCUBE2, CCAR1, NACC1, GATA3, CPLANE2, DCST1, KATNA1, OR2B2, NF2, POLR2B, CNPPD1, TMEM258, STOX1, SFRP4, SLX4IP, HOXB3, FEM1B, PDE12, PARD3, SND1, ZKSCAN4, RAB26, LKAAEAR1, ATAT1, SSH1, BTNL2, RAB25, ATP1A3, SLC2A6, VARS1, SPPL2C, TMUB2, ST3GAL6, ATP5MK, FAM170B, WARS2, OBSCN, OR2B3, FOXD2, EPCIP, CHD6, ZNF652, EPHB4, SLC68A1, H3C12, PGGHG, ARHGAP15, PRKAG1, PIK3CD, PAWR, TMEM115, CYP26A1, SLC12A8, POLR2A, LTAP1, APH1A, CREB3L4, HEY2, ATP5MC2, LAMTOR2, H3C11, OR2J1, NYAP1, CTSB, HAX1, H2AC16, LRP8, HAS3, PRR23A, IP6K1, ERC1, ANKFN1, RIT2, MAP2K6, AFG2A, NFIX, MAS1L, DLST, TRIOBP, OR10C1, CLCN7, UBTF, WDR6, PHF2, HLA-C, ZNF322, ATP5MF, VMP1, DNAH1, MNAT1, TNKS, APEH, CREB3, TMEM129, TRAF4, SFXN2, BTN2A2, DNAJC13, L3HYPDH, ARPC1B, LARP4, TTLL5, IGF2, ZNF311, MARCKS, ZNF394, TTC28, PKHD1, C22orf23, PSMB5, GBA1, LHX1, MCCD1, DPEP1, ELL, CDK5RAP3, PCNX3, OR11A1, ASTN2, YPEL4, NCR3, GON4L, RPS12, PDXP, SLC10A6, NDUFAF2, CHAC1, LRMDA, SEMA3D, NDUFB1, ENPP2, WNT8B, PLA2G1B, CYP21A2, SETDB1, CPA3, CNBD1, DENND6A, GPANK1, PRRC2C, ATOX1, CCDC175, CRELD2, EVI2A, PHF21A, RABEP2, FBN2, MRPS22, SUMO4, APLNR, ERMARD, H4C9, HLA-DRB5, ASH1L, C8orf74, PPP2R2A, LSM2, UPK3A, DAAM2, TUBD1, ITGB5, TRMT11, ENSA, DLC1, TANC2, ABT1, SRP19, SNTB2, PAPPA, AMPD3, H2BC17, RETREG3, EML6, ZIC5, NOA1, ITIH1, SLC10A4, ARPC5, WDR75, TUFM, MTCH2, ARL17B, MC1R, TBX15, FBLN1, EFNA3, PDE8A, ZKSCAN1, H3C14, TMEM106A, ROMO1, DNPH1, TIMM9, LHPP, COLEC10, ANKRD11, LYPD6B, PLEKHG1, PINX1, SNRPD1, SELENOS, ADD3, SMC1B, DDX39B, RIPOR3, GNA12, PRMT2IP, RABGAP1L, CORO1C, ELOVL1, H1-2, ATG13, ITGA9, ALPK1, SLC45A3, SIX3, FGFR3, HSPA1B, PPIL2, CHSY1, H4C8, HCN3, CELA3B, TMEM214, SRRT, SEZ6, AMBRA1, FOXE3, BCKDHB, EEF1AKMT2, BUD31, EGFL8, SLC39A13, ZBTB20, PPP6R3, PRKAG2, EIF2B2, ARHGAP31, PTK2, NBEAL1, BRSK2, CRYBA1, TLK2, BPNT1, DLX5, CFB, TMEM263, CENPW, PGF, DPYSL5, STAU2, HSPE1-MOB4, H2BC12, EFCAB13, PPP1R9A, EDEM2, RBL2, MARK3, THBS1, PNMA2, SPI1, LACTB2, KLHDC8B, ST7L, TRAIP, G3BP1, CLK2, COL3A1, CFAP65, MADD, TSSK6, LIN7C, CNTNAP1, PRAG1, PREB, RXFP4, AS3MT, RREB1, C1orf185, GAL3ST4, SLC17A1, GALNT12, SMLR1, CLP1, BTN3A2, FAF1, RAD23A, DMRT3, ATXN2, SPIRE2, PPP4R3A, PCCA, HNRNPA1, PDCD11, C2, STAB1, TARS2, FAM124B, JKAMP, KLHL8, NPEPPS, ARHGAP1, HOXD8, JTB, MYT1, AAAS, XKR9, ABRAXAS2, PTPMT1, VAT1, TMEM102, HOXB2, APOM, CEP112, HDLBP, BPTF, ACTR10, FBXL15, NQO1, FBXL20, CHTF8, MUC21, EXT1, GDPD3, BLK, MOB2, DENND4B, CSNK2B, FGF11, PVRIG, MCC, KBTBD4, YBX2, CHRNB1, ERC2, CCDC9, GLIS2, RGS19, EHMT2, ITIH4, CABP7, ZIC4, TRIM10, FRMD4A, TRMU, DLX6, PPM1M, RBM6, ANKRD13B, IMPDH2, CFAP119, TCF7L2, SLC41A1, NTN1, SERPINC1, NUDT6, FAM171B, ARB2A, MPHOSPH9, HSD17B1, CAPZA1, TRAPPC14, NRP1, MYOF, IRX3, ASPN, RIMBP3C, NME3, PI4KA, TARBP2, ATP6V0A1, NELFE, OTUD4, GLIS3, HHIP, RASL11B, ULBP2, EMX1, OR2B6, MEPE, TRIM8, CCDC33, VPS25, FCGR1A, ARFGAP2, ADAM15, TPM3, OR2J2, WNT9A, ALDH1A2, CELSR3, HSF2, MED19, MSRB3, DBNDD1, GRIK5, PPCDC, AGBL4, EIF4EBP3, RAB11FIP4, H4C3, FOXP1, GABARAP, MUC3A, RAB29, NLRP6, TMEM273, ZNF276, SF3B4, LSM12, KCNK7, PRDM7, FKBPL, CD2BP2, ZNF165, ERLIN2, RBBP5, EVI2B, FCF1, GSK3A, VCAN, FOXL2NB, TUBB, HSPG2, TUBGCP6, LARGE2, PFDN5, CHN2, CLDN23, LMX1B, STRN3, ULK3, BAMBI, PITPNM2, HEATR5B, TUBA1A, TMEM171, NRM, TPM2, GDF2, GJC2, H3C15, FGFR1, SLC23A3, TIE1, SUPT3H, NEIL2, MSI1, AMZ1, DCLK1, CXXC4, RAPSN, PGPEP1, ZMAT5, ARHGAP27, UBE2L3, MAP3K11, WNT5A, H2AC15, AGBL5, ROBO2, PCMT1, TP53I11, ADAMTSL4, REEP5, SLC4A10, SLC35A4, PSMD14, SIRAL2, ACHE, BECN1, RBM5, CCBE1, ANGPT2, CALML4, TRABD, SPDYE3, ABCF1, CARF, LARP7, POM121L2, OR4C5, FZD3, H2AC12, HYAL1, CA14, DEFB130A, SERTAD4, CPT2, ZNF771, DHX16, H1-0, HDDC3, LAMB2, CCDC116, SDF2L1, TRAM1, CACYBP, AMT, GPSM3, GTF2H4, RNF39, MAPKAPK5, CTSW, OPLAH, ECM2, EBF1, FAM3C, UBA5, DMWD, FOXA3, MRPS21, THBS2, CCDC71, ZNF391, KCNK2, CAMTA1, CHEK2, BCL2L1, HMGN4, WNT3, TNPO1, VAX1, EIF3K, COASY, APBB3, ZNF655, ALG12, SYBU, LGALS7, MTRFR, ANAPC10, ANKRD54, CUEDC2, STX1B, GDF5, TMEM204, MRPS14, WNK4, GNAI2, ZSCAN31, MYBPC3, STN1, RARB, SLC4A1, RAB13, EXOC6B, FNIP1, SLC44A4, TRIM40, NT5C1B-RDH14, MLLT3, KRTCAP2, VWA7, MSX2, HOXB4, ATF1, H1-6, TMEM196, RERE, FMNL2, ECM1, C14orf93, EIF4A1, CCDC88C, POLD3, WDR82, SPATA21, IFT140, TUBG1, ZHX3, MOSPD3, ABCF3, APC, FBXO42, ZFAND2B, SKIC2, SV2A, CLDN7, GIGYF1, GPX5, DGKI, TOP3A, H4C5, FBXO24, FGFRL1, H4C1, EPM2AIP1, CDC42BPA, ATXN3, PABPC4, TEX46, ERG, KIF25, LST1, SZT2, MKX, SH3BP1, TMEM69, AFF1, BCL11A, KIAA1614, FTO, IGF1R, SEMA3F, H3C4, PCOLCE, MEPCE, MTX1, CPD, ORAI3, LATS1, AGFG2, ADAMTS15, TNRC6B, BTN3A1, DENND1A, SLC25A20, SPECC1, IHO1, NOTCH4, SLIT2, WHR1, NAV2, COA3, EFNA1, SIX5, SEMA3A, CD19, NBR1, RPS6KB1, UQCC5, TTC39A, DDAH1, ARHGAP23, ZSWIM6, CNNM2, NUP43, RETREG2, NUP210L, KRTAP5-3, CZIB, MARS2, GREB1L, SPAG17, CTSS, CA9, TNF, CRAMP1, CORO7, TRMT1, RPP14, DHH, MICOS10-NBL1, PHF20, GNB1, PIAS1, CCDC91, RPS6KL1, LYRM7, DVL2, FGF2, NCOA7, ZKSCAN3, CLIC1, PRPF3, CUTA, DCTPP1, ARID1B, WBP1L, CDK2AP1, NUFIP2, GRINA, SLC18B1, SMAD6, FANK1, TSPAN1, FAM76B, MYRF, AKT3, ZC3H12D, UST, MGMT, MAPK8IP3, ARL3, DPYSL2, CSTPP1, H4C7, OST4, CAMK2N2, TCP11, GLYCTK, TAB2, NOL12, COL15A1, GUK1, HMGCLL1, DGKQ, H2BC11, PRR30, SMIM15, SALL1, C3orf62, CUX1, GLCCI1, TCF19, ZNF526, H1-4, GDF6, CALR, NKAPL, HSCB, MFHAS1, MED1, LRBA, COA8, SPRY4, PSMD2, ITIH3, ACAD10, CEP120, LGALS4, HNRNPH1, KCNJ16, MEIS1, H3C1, GADD45G, SGSM2, SPATA2, PARPBP, BBS9, KPNB1, FAM120AOS, NDUFB8, CDKN2C, BDNF, LPIN3, FREY1, MSTO1, GNPTAB, CSNK1G3, MR1, FAM117B, H2BC15, MICALL1, LTBP3, LEKR1, BCAS3, SHMT1, TPX2, CNTD1, FOXP2, H2AC4, MOG, SNX2, CFL1, WDR12, MED8, POLR2H, MECOM, ZDHHC5, SLC4A9, H1-1, BTN1A1, UBL4B, PRRC2A, CASKIN1, PARD3B, SIX4, BORCS7, PBX2, NHEJ1, CDC20, ADAMTS3, SLC25A21, ADAMTS8, MMACHC, ZBED8L, COL11A1, NFS1, CCDC171, PGBD1, DACT1, TNFSF12, HEXIM2, HLA-DQB2, RRAS2, TSPAN3, MTHFSD, AGMO, SSR2, MEOX2, MAPK3, PRR23C, LY6G6D, WNT16, H4C11, ZNF423, PHETA1, ZSCAN16, RSPH6A, WNT9B, TCF23, AKAP13, GNL3, ARF1, CERS5, FAM53B, REST, SMARCAD1, SNAP29, CPB1, TLCD3B, HLA-DQA1, FASTK, AARS1, GDF10, CFAP141, SHTN1, SCAMP2, MYG1, CCDC17, NSF, FAM89B, CNBD2, KRTAP5-1, ASGR1, HLA-B, TMX2, MAPK12, ZFP36L1, ZSCAN23, PCGF6, HYAL2, FHOD3, LRRFIP2, ATP6V1G2, CTNND1, DPP4, OVCA2, TOX3, BNIP3L, TXNDC5, SETBP1, PHF12, SPATC1, CPNE1, MSMP, SMG6, LRRC37A, BMP4, H3C3, SLCO1A2, FZD7, FBXL19, HBEGF, NIP7, SCAMP1, LGALS7B, MTMR3, NT5C2, FNDC1, TAGLN, RAPGEF6, ACADVL, PTPRJ, SLC14A2, HSPD1, OVOL1, STAT6, JAG1, POLR1F, GRN, MICB, DHRS13, DEFB136, CUX2, RTN4RL1, FAM120A, ELP6, SEMA4D, KHK, TMED10, SZRD1, MRPL33, EIF3E, ICA1L, KAT5, ARMH4, NCOR1, SFTA2, EPO, PEAK1, GLT8D1, HYI, CD68, PSMC3IP, DNM3, UFSP1, HOXB7, INS-IGF2, LY6G6F, WNT2B, SMAD3, MAGI1, SLC2A4, TAOK2, PSMA2, HLA-DRB1, BTN2A1, PXN, HSPA4, SLC6A4, ANGPTL3, PLOD2, ALDOA, BICC1, AKAP10, H2AC14, CALCRL, MPL, BOLA1, RPEL1, OTUD7B, IP6K2, CMPK1, ZIC2, FAT3, PPP1R1B, SCFD2, SACK1C, NAA25, STX6, PAX3, FLOT1, PGR, KCTD13, ARPC1A, ACAD11, LRRC17, RGL1, TUSC2, IER3, SEM1, FURIN, RNF11, SMARCAL1, FES, DSTYK, TRIP6, SLC27A3, PPIC, ARL4D, SUFU, CIMIP7, SIX6, RGP1, NDUFS3, DDX19A, H4C2, ARHGAP12, SERPIND1, GNB2, LTA, ASPHD1, COPZ2, ALG3, ME3, UMPS, PAPOLB, SBF2, TOMM20L, NME8, SNCAIP, AKR1A1, CDK11A, RSPO2, SLC12A9, FGD4, NOL4L, ZC2HC1C, WWOX, ECE2, PDAP1, LGALS1, CDK12, MIEF2, ATP2A1, SLC17A3, CARMIL1, FAM186A, G6PC3, CSF2, RTN1, NPBWR2, NEU1, ACKR4, IGF1, NEK8, H3C10, DOC2A, TBC1D10B, GGACT, PTPN11, TUBA1B, OR2H2, IBA57, CIART, NOB1, BPI, RUSC1, IRF1, CDC5L, PLXNA2, CHRM4, FBXL7, LAMTOR4, TMEM101, SAPCD1, ESPL1, TRIM4, NISCH, PTPN1, NFKBIL1, AIG1, ACP2, R3HCC1L, H4C15, H4C14, HLA-E, TRIP11, SRR, IFRD2, OCIAD1, ALAS1, LRCH4, DNAJC1, TOM1L2, LRCH1, GPD1, ACTN4, VSTM4, DMRTA2, TFAP4, DCP2, SLC11A2, ZSCAN21, GBA2, OMD

Column: 41467_2026_73996_MOESM3_ESM.xlsx-Supplementary_Data_13-Unnamed_1
Genes (645): RUNX1, PHKG2, PFKM, IL10, BCL3, PPARA, PPP1R10, C1R, MMP9, HMMR, HMGCS1, PCK1, LHB, SGPL1, ALDH18A1, GMEB1, NOS2, GBP2, GSTT1, NCSTN, NPY, HMOX2, NGFR, EFNA5, ARL5B, MINDY1, GSTM4, CARD8, DYRK1A, DNAJC28, DBH, PLAU, TCF7L2, ENTPD7, ABCG4, UCHL1, GOLM1, FADD, TM4SF5, XRCC1, SERPINE1, MIF, ATXN1, GPD1, INSR, CHRNA3, GNB3, AKAP8, CHRNB4, RELN, UBD, CFB, SORL1, DPYS, SOS2, NR3C1, PSEN1, SLC6A3, EPHA4, VPS35, TLR4, SNCG, SEL1L, TFAM, IGF1R, OLIG2, NUMB, PCDH11X, MMP1, EPHA1, DLST, TAPBPL, AVPR1A, GLP1R, IFFO1, FOS, NAT1, COG2, APOA2, IL1A, PDCD11, TP73, RXRG, IL6, BICC1, ABCA1, TNFRSF4, MALRD1, CETP, FABP2, CLCNKB, SEMA4D, TBP, ARID4A, GAB2, KIF11, CACNB2, LMNA, YWHAZ, CELF2, BDNF, PPM1H, C4B, IRF6, DRD4, RGS4, APH1B, NEUROG3, ADRA1A, GCK, ALDH2, PGAM1, LDLR, GRN, RASSF4, MTHFR, GYS1, USF1, ENPP1, AHR, EXOC3L2, VEGFA, IRS1, BCL2, ANXA8, ARMS2, PPP2R1A, APOA1, HSPA5, LRP1, NEUROD1, CSK, NTRK2, CPE, ESR2, PON3, OAT, MTHFD1L, MAGI2, GNA11, PDE3B, CAV1, MICA, FABP4, CYP39A1, IL1RN, SCD, BCR, PRND, MT-CYB, GALP, PSENEN, NDUFS4, SOS1, MAOA, PRKAB2, AHSG, EIF2AK2, PSMB9, GBA1, WNT8B, TCN2, NPC1, INPPL1, MEFV, EPC2, NQO1, ADCYAP1R1, IL33, APBB2, LTA, PPARG, STH, TSPAN15, ADAM17, CAMK1G, VPS26A, TF, LIPE, APEX1, NXPH1, PLCG1, NDUFS1, KLC1, TCN1, C2, ECHS1, BCHE, PGBD1, CCR2, TP63, CYP1A1, TMC5, MS4A6A, HNF1B, CH25H, PZP, CAST, PLA2G1B, DVL1, PPIL2, IL18, APOC1, VCP, FGL2, SORCS3, CHAT, SORCS1, NDUFA3, GLO1, FCER1G, CASP3, F13A1, PAX4, SLC11A1, OTC, DGKB, CHRNA7, CHRNA4, BCAM, HK1, HPCAL1, CASP8, CAMK2G, PPP1CC, CCL5, LRP2, DNM2, ESR1, NDUFB8, ADAM10, KIF18B, NAXE, RPS15, CTSS, ARID5B, ACTA2, HPSE2, VCL, APOM, SAR1A, AP3M1, ABCG5, CLU, TAP2, CDK5, SST, CDKN2A, MME, SERPINF2, CST3, PMVK, PRDX6, LRP3, SIRT1, CTNNA3, GAPDH, APOBEC2, RFC1, DLD, S100B, TP53, GRB2, ADRB1, NRG1, HTR2C, A2M, MT-ND1, SERPINA3, SOD2, TTR, APOA4, APBB1IP, ACAT2, HSPA1A, NDST2, DOP1B, SMAD3, SH3PXD2A, CD33, TACR2, NOS1, PLG, HECTD2, LRRTM3, UBQLN1, PSMB7, SLC11A2, MT-ATP8, FDPS, PPP3CB, SRP72, KCNMA1, GAL, ADRB3, APOE, CALHM1, IL1B, SLC2A2, MT-ND5, CYP19A1, IFNG, KCNJ11, DAPK1, APOC3, HTR6, SUPV3L1, RFTN1, UBE2I, ZWINT, PNMT, TNFRSF8, KLK1, AGPAT1, COX10, TNF, ZNF202, MT-ND2, CD40, PIN1, TRAF2, NTRK1, MAOB, FGF1, AGER, NOS3, PTEN, ABCC9, PRKAA1, EBF3, MTHFD1, CD2AP, TRPC4AP, ABCB1, OGG1, GRB7, PPP1R3A, MS4A4A, GYS2, WHRN, CXCL8, CBLC, FOXO3, CR1, KLF5, FLOT1, CXCL1, PSAP, TLL2, CXCL12, ENPP2, CECR2, LRPAP1, NAT2, PCGF5, LRP8, CCDC134, KCNJ6, M6PR, ADAM9, BAG3, EGR2, VLDLR, RGS6, HTRA1, ANK3, LIPC, SAMSN1, MT-ND4L, DNAJC12, CXCL10, CASP4, ERCC2, ABCC2, HBG2, APOD, ADRA2A, SORT1, CHST3, PTGS2, GRIN3A, CCL2, APP, GSK3B, OPTN, CCL8, LCK, CYP17A1, F11R, GAPDHS, CYP2D6, APBA1, TARDBP, FBP1, DRD3, HSPG2, ALB, TMEM132C, MT-ND6, ERCC4, SNCAIP, HIF1A, POMT2, LHCGR, PYY, PLAT, KANSL2, CAND1, PRNP, TET1, NCAPD2, TREM2, BACE2, DSC1, CALHM3, PIK3R1, MT-ND4, GRB10, HSD11B2, CTSG, NDUFS7, SFRP5, ALOX5AP, TNFRSF14, PCK2, COL11A1, ADAM12, PICALM, GSTM1, TFCP2, TMEM63C, TNFRSF1A, NGB, MAPK8IP1, TGM4, NUDT1, ACE, MT-ND3, PCSK9, RXRB, CBS, PARP1, POMT1, LIPF, PNLIPRP1, ACO2, HTR2A, MPO, APOBEC1, GOT1, IL4, CHRNA2, THRA, MINPP1, CSF1, HMOX1, ECE1, TANK, RTN3, IDE, MTFP1, APH1A, LIPA, BIRC3, CFH, ADRB2, USF2, UCP2, UBE2D1, CSN1S1, GSTO2, PLCE1, CHRFAM7A, PSEN2, SGPP1, DHCR24, MYH8, GRIN2B, CRP, MT-CO2, ACHE, TMED8, NOTCH4, PON2, HSPA1B, AR, TIMP1, TANC2, LRRK2, NDUFA6, GSTO1, RPS6KA2, PPP1R3C, CDX2, ARSB, FAS, ADORA2A, WRN, TNK1, NEURL1, TAP1, DNMBP, ART3, SREBF1, ALOX5, ABCA7, MS4A4E, APOA5, GLOD4, EBP, CTSD, AKT2, SERPINA1, COL25A1, CYP2C19, SNCA, NR1H2, DKK1, CCNT1, TGFB1, CHRNA6, HACD1, APBB1, SLK, ICAM1, SOAT1, HSPA1L, CAT, NGF, IGF1, CHD4, PCED1B, OLR1, SLIT1, HHEX, ATP6V0A4, MEF2A, APOC4, CASP6, ABCC8, REN, IREB2, GRIN3B, GSTP1, TUBB, ABCA2, BIN1, TNFRSF1B, NPC2, FTSJ3, ABCA12, MICB, LPL, NFKBIA, CNTF, ACSL4, LAMB1, LRP6, NDUFB7, CCL3, ZNF292, CALHM2, MMP3, ACAD8, GSTM3, GRB14, BACE1, SCARB1, SLC18A3, CAV3, CRHBP, A1CF, TMPRSS15, SLC6A4, CYP46A1, ADORA2B, CDK5R1, PPARGC1A, CD36, MTR, EVA1C, WWC1, APOB, FYN, CHRNB2, COX15, GMEB2, ACAN, SORCS2, TOMM40, RXRA, NCOA2, LRAT, CCR5, ATF7, BLMH, PRUNE2, TPH1, APOC2, VDR, HNF4A, TNMD, MC2R, SIGMAR1, CYP2C8, CRH, NCAM2, LSS, CLPTM1, KAT6B, HFE, CD14, LPAR5, SYN3, AGT, ABCG1, MT-CO3, NECTIN2, HK2, INS, PON1, HSD11B1, ACOT2, CYP4F3, EFEMP1, GSTZ1, PPARD, MCM3AP, NDUFA8, MT-ATP6, HMGCS2, NEDD9, SEC24C, COMT, GC, PITRM1, LPA, HMGCR, CHRM1, C4A, IFT74, MYH13, PPP2R2B, TRAK2, POU2F1
